Source: Rummagene, which extracts columns of genes from supplementary tables. Genes are given as human symbols even where the study used another organism, and not in the table's order.

Genes (122): ACVR1B AFM AGER AIP AKR1A1 AKT1 AKT2 AKT3 ALB AMIGO2 ANGPT2 APP B2M BMP6 BPI CAMK2B CAMK2D CASP3 CCL13 CCL20 CCL5 CCNA2 CD55 CDK2 CFH CHEK2 CKM CMA1 CNTN1 CPE CRISP3 CST3 CTSA DKK1 DKK4 DSG1 DYNLL1 EEF1B2 EFEMP1 EFNA2 EIF4EBP2 ENTPD5 EPHA2 EPHA3 EPHB2 ERBB3 FGF12 FGF6 FGFR1 GFRA1 GNS GREM1 GRK2 GRN GSN H1-2 H2AZ1 HAT1 HMGB1 HMGN1 IFNL1 IGF1R IGFBP2 IGFBP6 IL6ST INSR ISG15 ITGA1 ITGB1 KIF23 KIR2DL4 KREMEN2 LAMA1 LAMB1 LAMC1 LGALS8 LIFR MAPK3 MAPKAPK3 MCL1 MEPE MET MFGE8 MICA NACA NRG1 NRP1 PDPK1 PF4 PGLYRP1 PIK3CA PIK3R1 PLAUR PLXNB2 PON1 PPID PPIF RELT RNASEH1 RPS3A RPS6KA3 RPS7 RSPO2 RTN4R SERPINE1 SERPINE2 SFRP1 SLITRK5 SMAD2 SNX4 STAT3 STAT6 STC1 TGFBI TIMP2 TNC TNFRSF10D TNFRSF1A TNFRSF21 TOP1 UNC5D XRCC6
Column: ijms-26-10998.nxml-Table_2-Type_s

Paper: PMC12652838
